Paper: PMC13680065
Source: Rummagene, which extracts columns of genes from supplementary tables. Genes are given as human symbols even where the study used another organism, and not in the table's order.

Column: v1.xml-Table_2-Gene_symbol
Genes (12): TNFRSF1B, TNFSF13B, TNFRSF14, CXCL9, TNFSF10, ICAM1, IDO1, CX3CL1, CD274, TLR3, CXCL11, CXCL10
